Gene lists read by software from the paper's tables and supplementary files (Rummagene). Names were converted to human gene symbols, whatever the organism studied; row order is not kept.

Genes (625): ADRB2, RTN4R, WNT7A, HTR2A, OLFM2, GNG7, APOE, FXR1, CADPS2, SLC17A7, CALML3, WASF3, ERBB4, CHRM3, PFN2, PPP1R1A, NEDD4, ARL6IP5, DRD1, STX4, RAPGEF3, DRD4, CHMP2B, PAK3, CAMK2B, RNF216, GNAI3, MEF2C, PLA2G2C, SPARCL1, PLA2G5, SHC3, ABR, NLGN1, SPARC, RAB8A, PPP1CB, AKAP9, CACNG2, PHB2, ROR2, RPS6KA6, KIF17, PPM1H, MT-ND2, PRKN, LRRC4, CALY, DLGAP3, STX1A, PLA2G3, CACNG4, VWC2, PRKAG1, RAB3GAP1, RAP1B, GRIN2D, CAPN1, OLFM3, PLA2G2A, TUBB3, GLUL, EGLN1, RPS6KA3, IGF1R, PLA2G12B, ATP2B2, PRKAG3, SLC1A3, GNGT2, CNKSR2, GIPC1, ARF4, NLGN2, PPFIA4, APBA1, ADCY3, EIF4E, ADCYAP1, P2RY1, GNG11, NETO2, GPC6, KCNA3, ADAM23, DNM2, CAMK2G, PRKACA, CALM3, DAG1, FLRT3, PRKAG2, GNAI2, GNAO1, SERPINE2, NEFL, DGKZ, WNT3A, MYH10, CCR2, JMJD7-PLA2G4B, SHANK3, GRM4, CRH, LRFN4, PPP3CC, NRP1, SV2A, VAMP1, CACNA1C, SCN10A, ITGB1, FXYD6, GRIN2C, YWHAZ, ITPR2, TRPM1, VCP, EPHB1, VAMP2, EPHB2, LYN, LRRK2, TPRG1L, MAP2K2, CALML6, GNG4, NECAB2, SYT7, FRRS1L, LRRC7, GSK3B, USP8, ACTN2, STAT3, ITPR1, SYNGAP1, HOMER1, NRP2, AP2B1, SHISA7, DKK1, DGKQ, NRG1, NOS1AP, PPFIA3, BSN, RPS6KA2, GRIN2A, GRM7, DGKE, GLS2, TUBA3C, RGS7BP, NRGN, ABHD17A, DRD3, TSPAN7, GRID1, PRNP, ATP2B3, TNIK, TUBB4B, PPP2R1A, CACNG3, FYN, RGS9, ITPR3, ADAM22, GNGT1, GIT1, PACSIN2, CBLN1, NOS1, PRKCI, CNIH3, TUBB8, RYR1, GPM6A, PPP1CA, PLAT, CACNG7, SLITRK1, CX3CL1, GNG12, RAB11A, PPFIA1, SYT6, SPTBN1, CAMKV, LIN7C, GRM8, ARF1, CAMK2A, PCDH8, HTR1B, FMR1, PPP1R1B, FBXO45, NPTX2, MAPT, HRAS, GRIN3B, LRRTM2, SEMA3F, EIF4EBP1, SACM1L, SLC6A17, PPP1R9A, GRIA4, NLGN4Y, SYT4, ERBIN, SHANK2, CNR1, GABRD, CREBBP, GNAZ, ACTB, RAF1, SHISA6, GRID2, PURA, EP300, CAMK4, DLG4, GUCY1A1, HTR3A, ABHD6, ABLIM3, CALM1, SLC17A8, DRP2, PRRT1, GNA12, UCN, BCR, CACNA1A, PTK2B, ARHGAP39, FLOT2, SLITRK4, PRKAB1, OPRM1, PRKAA1, ADRA1A, CLSTN3, CAMK2D, GRIA3, BCAN, PPP2R2A, NCSTN, ABHD12, CDH2, UNC13C, NTRK1, AKAP5, NPTX1, HOMER2, NLGN4X, DTNBP1, GUCY1A2, GRIPAP1, CAMKK2, GRIP1, SLC38A2, PRKACG, HIP1, PAK2, CHP2, FLOT1, CORO1A, NRXN1, CPT1C, ADGRA1, C1QBP, MAPK14, SYNDIG1, ARHGAP44, P2RX1, DAGLA, PLPPR4, MAPK3, EPHA7, GRIK1, ADORA2A, CDK5R1, WNT5A, PPP3R1, GPC4, SNAP25, SLC1A7, GRM2, AP2A2, NTRK3, MDM2, CLSTN2, SH3GL3, PRKCB, RHOA, ACTN1, PRKCA, SHISA9, TUBA1C, GRIA1, DLG3, GHRL, CRHR1, ARPC2, NCALD, USP46, NLGN3, ARF6, CPLX2, TUBB2B, MYO6, ADAM10, PLCG1, ADORA2B, PRKAR1B, IL1RAPL2, DYNLL2, RGS14, CNIH2, PPP1R12A, NPTN, CDKL5, GRIA2, PPP2CB, DAPK1, IGF1, PORCN, LRRC4B, CASK, PDPK1, KCNA1, PPM1F, CALB1, GSG1L, STX3, CRHBP, FZD4, CSPG5, GNG3, ATAD1, CDH10, TUBA4A, PTGS2, KCND2, RAPSN, EPHA4, ATP2B1, PLCB1, GNAQ, GUCY1B1, PLCB2, CAMK1, ERC2, SYN2, ADRA2C, RAB4A, ADCY8, PCDH17, LIN7A, GNB1, RNF19A, TUBB1, AP2S1, SQSTM1, PPP1CC, NAPB, CHRM1, EIF4A3, FUS, NRAS, VPS18, TAMALIN, PTPRO, NPY2R, EPS15, SYNPO, TUBB4A, NETO1, PRKAR2A, GRIK4, KMO, PLA2G12A, SSTR1, NRCAM, KPNA2, NCS1, MAPK1, RELN, GNAI1, PRKG1, PFN1, ATF4, PRKAR1A, DVL1, MAPK10, EFNB3, GRM3, GNA11, GNB4, GNB2, CDK5, CTBP1, AP3D1, PLA2G2E, CTBP2, YWHAE, SLC1A2, GNA13, DRD2, SYNJ2BP, SLC1A1, ADORA1, ADGRL3, DNM1, NTNG1, NTNG2, CALML5, CREB1, CTTNBP2, ACAN, CCL2, LIN7B, TNF, ARHGEF7, CBLN2, GRM1, RAB3A, GRIK3, ATP1A2, TUBA1B, RRAS, CLSTN1, PPP1R17, TUBB6, PLEKHA5, HOMER3, DNM3, ARPC5L, APP, EFNB2, PLCB3, LRRTM3, STXBP1, PSD2, KPNA1, P2RY4, SLC30A3, PRKAB2, PLA2G2D, GRIK5, RAC1, PPP3CA, SORCS3, KLHL24, MTOR, AP2A1, GNB3, GRIN2B, BRAF, TNR, PPP3CB, SYN3, STAU1, SRGN, CDH8, CDH1, PIN1, ELAVL1, IL1RAP, ARC, AP2M1, ATP2B4, SYT1, LRRC4C, ACTBL2, DBN1, CACNG8, RASGRF1, PRKAA2, PLCB4, PPP2R1B, DLGAP4, EPS8, GHSR, TUBA4B, ARHGAP22, LGI1, CHRM2, FLNA, HPCA, FBXL20, UNC13A, SLC17A6, TIAM1, GRM5, MAPK8IP2, ADCY1, ABHD17B, RAP1A, SPTBN2, VWC2L, SH3GL1, PRKCZ, TUBA1A, TUBB2A, CALM2, CUBN, MINK1, GRIN1, NSG1, DAGLB, LRFN3, GLS, CPLX1, TUBAL3, GRM6, SCRIB, NAPA, UNC13B, GNG2, CTNND1, PLA2G4B, SRC, DGKI, PLA2G2F, GNG13, EPB41L1, NPTXR, TSPOAP1, SH3GL2, PLA2G4A, KCNB1, GRIN3A, NUMB, DNAJB1, RASGRF2, CRTC1, PLA2G10, ARHGEF2, IL1RAPL1, SLITRK2, NSF, TUBA3E, ITGB3, PSEN1, CACNG5, ANXA3, EGFR, PICK1, PLA2G1B, GNAS, SCN2A, FZD9, PTPRD, VPS35, JAK2, YES1, PRKAR2B, OPHN1, TSHZ3, GNG10, CDH11, CHP1, ABHD17C, KRAS, FRMPD4, SNAP47, NRG3, TUBA3D, GABRR1, CPEB4, NF1, PPP3R2, ARAF, IGSF11, TANC2, LRFN5, GRIP2, PPP2CA, RIMS1, NDRG1, TUBA8, PRKX, SULT1A3, GNB5, DLG2, LRRTM1, GNG5, SHANK1, SHISA8, PTPRS, MAP2K1, PRKG2, MYO5A, CAMKK1, PRR7, ALS2, SLC1A4, PLA2G4E, PRKCG, NPS, SLC1A6, RPS6KA1, P2RX6, GRIK2, OXTR, PPFIA2, CANX, CLN3, PLA2G6, YWHAH, DGKB, PTEN, DLG1, PRKACB, ACTC1, PPM1E, PINK1, RELA, PPARGC1A
Column: 41380_2022_1779_MOESM7_ESM.xlsx-Supp_Table_5-List_of_genes_included_in_Glutamate_pathway
Caption: pathways of interest [12]: (1) glutamate, (2) oxidative stress, (3) interneurons, (4) neuroinflammation and (**5**)  Supplemetary Tables 5-9

Genes (1337): MAIP1, HEBP2, TP53INP1, GZMA, PPFIA1, NUTF2, CRYL1, EYA2, FADD, SRXN1, FUNDC2, BAK1, HRK, TAGLN3, HNRNPH3, PRXL2A, KANK1, GRAP2, GSTP1, SELENOT, GAPDH, NDUFA6, OGG1, SAMM50, NIPSNAP1, KIF1B, MFAP3L, PMVK, GOT1, PIK3C2A, IDH3A, PEBP1, TSPYL2, CLEC2B, ECHS1, GCLM, HCCS, ACOX1, GSTO1, NHLRC2, NAIF1, NDUFB9, PEX3, ITM2A, PDLIM1, TP53BP2, PHYH, GK, GSTM1, CHAC2, CRYM, GPER1, SLC7A11, PHGDH, HTR2A, AHCYL2, HK1, ANKH, ATP5MG, NR1D2, LITAF, GABARAP, NTRK2, TXNDC2, MTX3, ITPR3, PEX7, PRKACA, NDUFAB1, NSG1, MRPS28, STK3, GLRX, DFFA, NDUFAF1, PRODH, CASP7, NOS1, MMP9, PINK1, COL4A5, COX18, KASH5, UNG, UGDH, SIRT5, TOB1, BCL2L1, PEX2, SELENOP, MRPL3, HBE1, RASGRF1, E2F1, RAB3A, ALOX5AP, IFI27, CISD2, PEX11G, LTC4S, CIDEB, TASOR, HIBADH, TOP2B, ENDOG, HADHA, GUCY2F, PAIP2B, LTBP1, PLA2G6, ERBB3, RAB1A, FABP1, COX11, FZD5, ANXA3, MT1G, PPP3R1, LEPROT, PDE4D, ZNF205, SELENOW, TIMM23, UBB, UBC, ENSA, GPX8, PEX19, BCL2, B3GALNT1, PARK7, NAPG, SFPQ, STK11, VAMP1, RAP1GDS1, MRPL36, NPC1, NSMAF, SLC1A1, DDO, NFKBIA, MTX2, PDE2A, PHB2, FKBP1B, MRPL13, IQGAP1, NDUFV2, YWHAE, AIFM2, ITM2B, PGR, ATP6V1D, FXYD1, SLC25A5, ATP1B1, BCL2L2, ACSL4, JUN, GRK6, UBIAD1, DYNC1I1, AFF1, G6PD, AGT, SOD1, APOA4, SMPD3, SERPINB5, ATP6V1G2, ABI2, TXNDC9, KAT2A, CLASRP, CYGB, NDUFS1, SLC8B1, MICU1, TMED10, ERO1B, IDH3B, BECN1, ATP5PO, NAPA, SDHD, BBOX1, PTGES, MGST1, ME2, RTN4IP1, CKMT1B, ALDH9A1, COX7C, MTHFR, GSTA4, ALDH1A3, HP, SMDT1, CALB2, HTRA2, MGST2, SLC4A5, NUPR1, CREB3L2, ABCD1, GPX6, RAMP1, HBG2, PDIA3, BRD2, ALDH5A1, PCK2, EFHD1, SMURF1, RETSAT, UXS1, ITGB1, MARCHF5, CPTP, TNFRSF11B, GPD1, PLOD2, GRHPR, CROT, LONP1, ATP6V1E1, EHHADH, HSPA1A, PDIA6, CTNS, COX6C, RBL2, HBZ, EPX, GSTA5, WDTC1, ACSL6, BPHL, MACIR, GFRA2, PPIF, ACTA1, CALM3, PARM1, ACAT1, DUOX2, TIMM17B, PXDN, ILRUN, BAX, HDAC6, PEX6, TMEM47, DNASE1L1, FGF1, DCTN6, SYNE1, GCAT, PRXL2C, CSRP1, RDX, RAD23A, GSTA1, GSTT2B, CLPP, TIPARP, DPEP1, NDOR1, PEX5, HBQ1, MTOR, WIPI2, XDH, CAV1, VIM, CRYZ, LRPPRC, WDR45, TOMM5, S100B, COA8, HIP1R, TXNDC16, MRPL12, ZNF652, TMX1, NDUFB3, TMX3, FATE1, SOX10, MCEE, QTRT1, HSPD1, XIAP, PDE4DIP, DPYD, GPD1L, SLC25A22, RAP2A, ME1, SMPD1, GSTT2, TOMM7, TOMM22, SORD, NDUFS8, GGTLC1, SUCLG1, HSCB, SFXN2, LETM1, GLRX2, SLC25A19, MAP2, ABCD2, SPATA19, GNAQ, DECR2, CASP2, TWF1, SLC27A2, MRPS17, CAP2, UGT2B28, SNN, UQCR11, MAP2K4, GPX2, COX7A2L, OFD1, TM4SF1, PAOX, TGIF1, DHRS3, BLOC1S2, AMOTL2, DECR1, STOM, SEMA3B, SYNE2, SYN2, CYP27B1, CCAR2, COX17, CEP170, KCNB1, KARS1, NCF2, SLC25A4, TCAF1, SREBF1, HBG1, GGTLC2, GLRX3, TIGAR, TXNDC12, CYB5A, NUDT1, PITPNA, RNF7, PGD, MIGA1, NKX2-2, ECM2, CAMK2A, PRKN, BRAT1, MPO, AMBRA1, GSTA2, CALD1, PLXNB1, TOR1AIP1, PRDX4, DNAJC10, ATP5MC1, RAE1, NXT2, SLC24A1, TMEM102, MFN2, PECR, HAO2, HSPA2, TRIM38, GSS, ERO1A, ANKZF1, ATP13A2, HCRTR2, CRYZL1, ATG2A, GPAT2, MCAT, CDKN2A, BCAP31, UXT, HBA1, ZEB2, IDH2, BIRC2, COX4I1, GJA1, NUDT21, SIRT7, HSD17B8, EPHA4, LETMD1, GSTM2, MAL, DFFB, BOK, ADGRA3, PODXL, TNFRSF21, WARS2, CORO1A, MRPL18, MAP1LC3C, NRXN1, EFEMP1, ACOX2, PLD3, PHF3, SDC2, KCNJ9, MRPS18C, YWHAB, CDK5R1, TOMM20, ITPKB, HIF1A, GPX4, GSN, TGOLN2, ASS1, IDH1, HIGD1A, NEBL, CDC40, TP53I3, SHC1, RNASE1, CTTN, MYO19, NUDT19, VDAC1, SLC16A5, AIFM1, LOXHD1, GRXCR1, RGS4, OPA1, PRKCB, CLK1, E2F4, PEX14, GSTO2, TRAK1, GCLC, UQCRB, PLS3, GSTA3, ATP6V1H, MYOF, GGT6, HBA2, MCCC2, ANXA6, AK2, HADHB, TXNRD2, TOMM34, MAP1B, DHRS4, RAB11FIP5, CYBB, PXDNL, MIGA2, RNF41, PARP15, UCHL1, CHGB, SPAST, MAPK3, PTP4A2, GNE, PIK3CB, RANBP9, FDXR, NOS3, PDIA4, IFIT2, ATP5MC2, RB1CC1, PLXNC1, HMGCR, RHOT1, PAK1, CBR4, PHLPP1, ABCD3, GK2, HSD17B10, MARK1, PDP1, TXN2, DDIT3, RAN, APOD, FOXG1, ATP6V1G1, NNT, OMA1, TRADD, TXNDC11, KRIT1, LMNA, ABCD4, CYRIA, NDUFB4, GIMAP5, RHOT2, CLOCK, GPX5, UBE2M, RHOBTB3, GDAP1, S1PR1, COX7B2, TP53, CISD1, PRDX1, PSMD10, PDLIM5, STPG1, CP, PLEKHB2, PDHX, MRPL49, GRIA1, AHCY, NDUFA8, ABCC2, SIRT2, VPS13D, AGXT, SLC25A1, CLEC16A, AFG3L2, GCK, VAMP3, SLC11A2, COX6B1, ITPRID2, CD302, DLD, ATP2B2, VPS13C, FRYL, ACSL5, NOS2, PXMP4, UQCRC1, ICAM2, SCN2B, ABCG1, PEX10, EPM2A, COX7A2, TXNRD3, GAB2, ATP5F1C, FKBP1A, ATG7, LPP, MAP1LC3B, TMT1A, BCL2A1, FRMPD4, SYPL1, UBE2D1, APAF1, TGM2, GLYR1, MRPL11, KDM3B, RNLS, CPT1B, SNCA, NDUFS5, ANK2, GSTZ1, RAB5A, MTERF3, GNB5, AGK, FMO5, CASP3, PEX12, PID1, NDUFS3, TP63, ATP5PD, FIBP, ALB, PRKCZ, RBP4, ARMCX6, RAP1B, SEC61G, ATP2A2, PDK3, TXNL1, ATG9B, TLN1, STOML2, TIMM10, PGAM5, SDHB, DUT, SYNE4, SSPN, GBA1, CYB5B, ADH5, ATP5F1A, TIMM17A, MFN1, CYP27A1, LAMP2, WIPI1, OGT, RAB6A, BNIP3, PYCARD, CHAC1, ARHGDIB, COX8A, MAPK8, ALDH2, ABL1, ETHE1, HSD11B2, ACSBG1, PEX11B, PCF11, CXCL8, CACNB2, CNTN1, ATP8A1, GMDS, SIRT3, PTGS1, AGPAT4, SPART, GPX7, TSFM, ELAVL2, TIMM13, ATP13A3, H1-2, CHCHD10, ZBTB18, HAP1, PDIA2, CHSY1, H2AC6, GNG11, ITPKA, ATP6V1A, NAT8, SFN, SLC25A27, GGT5, CRYAB, CASP8, TSPO, WDR45B, WDR35, GHRHR, ATP5PF, SCO1, BNIP3L, PDHB, TMX2, SLC9A2, CPT1C, ANP32B, SOD3, PRKCD, NUDT6, TMX4, MICU2, ATP6V1B1, HTT, ECI1, HTRA1, SLC9A5, NDUFA7, ATP5F1B, APEX1, MUL1, PON2, NOX1, EPHX2, ACSL3, RYR1, RBBP4, GSK3A, MAOB, ARRB2, GPC5, SFRP1, MLYCD, SDHC, PRDX5, NAV3, TMEM123, MT1B, BAZ2B, ELOVL2, SESN2, NFE2L2, RIPK1, NME1, PTPN13, MAPK1, SIVA1, IFI16, CLUH, TNNT1, NFS1, HSD17B1, MCL1, DHFR, TXNDC8, MT3, BRI3BP, FOXO3, MSTO1, TPD52L2, SIRT4, BHLHA15, NECTIN3, ABCC1, GSTM5, MAP1S, QKI, PLD6, NIPSNAP2, CRH, PRDX6, CTBP1, PTPRO, TNF, SDS, CALM1, ZNF423, CETN3, GABARAPL1, RYR2, SST, MRPS16, VDAC2, HGF, MTHFD2, SREBF2, MTSS1, AMOT, MGST3, TXNDC15, NME8, AHNAK, BBC3, OXCT1, TOMM40, THEM4, COX6A1, SERINC5, MRPS15, DNAJC16, TRIM45, MAPK9, NDUFB1, FBXO7, VAT1, HEPH, NDUFA10, ATG5, GABRB3, MFF, PECAM1, FADS1, MAOA, MRPL32, RAB32, PRDX2, TIMM8B, ARMCX2, H6PD, TOMM70, MRPL27, NDRG1, ATP6AP1, USP30, SLC25A32, ATF2, SLC25A46, CLMN, UQCRQ, HVCN1, CFH, PANK3, MIEF2, HBM, UQCRFS1, PDILT, HBD, NDUFV1, SLC14A1, FIS1, FMO4, COX7A1, CAMKK2, OPTN, RIN2, SYNJ2BP, SPR, MBNL2, DUOX1, YWHAG, GPRC5B, GNG12, PLP1, GGCT, MYOC, ATG12, ARMCX1, PTRH2, LRRK2, AKAP1, ID4, CCKBR, CDO1, DHCR7, CFL2, NDUFB6, TRIM14, GABRD, BID, RNF19B, PCCB, ADD3, PPP2CB, BDH2, C19orf12, GSTM3, LOC102724197, MRPL42, IDH3G, GSTM4, HSPA8, DIABLO, LRIG1, SCO2, PPP3CC, GZMB, MVK, NCF4, DNM1L, TSC22D4, HPGD, VEGFA, NLRX1, LRP4, RGS20, ZNF222, MEGF8, AVP, COX7B, PLIN5, QTRT2, FAR2, CLDN5, PDCD5, ZCCHC24, IL33, ERP44, VEGFB, VASN, GPR137B, DDX3X, COX5B, ERBB4, ASPDH, PPP2R2B, YWHAH, MRPS18A, IMMT, SYNE3, ME3, MRPS30, GAPDHS, SLC16A3, BIK, HBB, COQ3, RASSF2, PIP4K2A, MIMS2, HSD17B4, TM7SF2, APOM, NDUFB2, MPV17, FGF13, SIGMAR1, SFXN5, MARK2, CNR1, MTCH2, RELA, IRF7, HADH, CAST, PAM16, CDC37, PPP1CC, CDH22, ATG3, STARD7, ATP5MC3, MRPL45, SH3GLB1, MT1E, GOT2, TRAK2, MYL12A, TFDP1, MTM1, FGF12, INSR, PTGES2, LBR, TPPP, NXNL1, PITPNB, TNFRSF1A, PDHA1, ETS2, TSC2, NECTIN2, DUSP3, ACOX3, NT5M, AGPS, THY1, NDUFB10, DPYSL3, KMO, EFS, ATG14, SLC17A7, GRIN2A, ALDH1A1, CEBPD, ASCL1, GGT1, HSPA13, FERMT2, WFS1, ECH1, GABARAPL2, SESN1, LPIN1, CNP, WASF1, ARMCX3, MRPL28, RNF185, QDPR, YES1, MCUB, TOMM6, DUSP1, SELENOS, NUDT12, PPID, MCU, PPM1E, NDUFS4, TGFBR2, GRPEL2, PSEN1, CLTB, KLC1, TUBA4A, AKT1, ATP2A1, RPS6KB1, YWHAQ, RGN, KCNAB2, MRPS12, GSTK1, TXNRD1, ATP5ME, PLPP1, ATP12A, GFAP, ATCAY, PPARGC1A, TNFSF10, IYD, PEX1, ATG9A, TXNDC5, APOE, DDIT4, PENK, UBA52, FBXW7, SIRT1, ATXN7L3B, EMD, LPO, TMEM14A, NDUFA5, OPLAH, ACACB, GATD3, TP73, MOAP1, NDUFB8, QSOX1, FGF2, ECI2, SH3BGRL3, NPAS2, PPP1R13B, MSN, KLHDC3, ADH4, MAP2K1, ABCB6, SERPINH1, MLC1, YWHAZ, COXFA4, MIPEP, GNPAT, AHCYL1, MLLT11, ATOX1, NME9, FAR1, PRKCE, DMPK, PEX13, GGTLC3, TIMM50, FAM162A, GGT7, CPNE3, PIM2, NR4A1, TST, CA4, GPAM, CYP24A1, SURF1, CAT, FXN, MTARC2, BCL2L10, RSAD2, MYO10, CASP6, GSTT1, AGPAT5, POR, GSK3B, PICALM, CLIC2, ATP6V1F, NCF1, PPP1R15A, AOX1, NOX5, PRDX3, SMC5, GAD1, PEX26, TFDP2, ATP1B3, GCDH, ACAA1, ZHX2, RIN1, BAAT, CYBA, CRAT, PRKG1, CYC1, GLUD1, ATG13, SPTSSA, ACTL6A, SLC8A3, FYN, SLC44A1, EGLN2, PIPOX, GPX1, FZD9, TUFM, MT2A, CAMK4, PEX16, HACL1, NFKB1, SARM1, PCMT1, SPON1, NDUFS6, MAP3K1, UBR5, TRAF2, SDHA, CHCHD3, MRPS33, SUCLA2, MLXIP, ATP5IF1, DHFR2, MTARC1, TAX1BP3, MMACHC, PRKCG, MRPS18B, TPO, PTGS2, PI4KB, GSR, NME4, FMO3, TLE4, COX5A, MDH1, PMP22, MAVS, TP53AIP1, TOMM40L, SMC3, SLC40A1, SMARCA2, PDIA5, IGF1, PEX11A, PDLIM3, NEFL, KCNAB1, BMF, CPT2, CCK, LDHA, ARG1, EYA1, STING1, SOD2, SLC25A17, PALLD, PRELID1, ITGAV, SRD5A1, CYP1B1, MAP1LC3A, BMAL1, RTL10, S100A9, SLC11A1, IPCEF1, CLU, TPBG, ALDH4A1, NDUFA3, MAT2A, DAO, ACADSB, FH, AGMAT, BIRC3, BMP7, HAO1, NUCB2, NIPBL, DCXR, ATP6V1C1, ATP5F1E, ATG2B, MEF2C, MTRR, FASN, SQSTM1, PXMP2, NDUFC1, RAC2, MUC1, P4HB, CBX5, NEK7, CYS1, BOP1, IQCK, ULK1, AMACR, PDZD8, TXNIP, ALDH6A1, RMDN3, GREB1, SLC4A4, RAF1, BAD, CSNK2A2, BAMBI, NDUFA12, GIPC1, QSOX2, PLAUR, CTBP2, AZIN1, NFE2L1, TXNDC17, SLC35F6, HSD17B6, SCP2, WNK1, ACOT8, MGARP, FMO2, MIEF1, EP400, CLIC4, NDUFA9, TOPORS, INPP4A, MAPT, SYBU, NDUFA1, ACSL1, SRSF10, FGFR3, POLR1F, ANXA5, FMO1, GPX3, RAPGEF4, GLRX5, SLC25A39, HMGCS2, VWF, WWTR1, CALB1, UQCR10, CTSK, MRPL40, DNAJC11, NDUFC2, HMGCL, PRXL2B, TFAM, SLC16A1, SLC25A6, HAX1, CASP9, TRIAP1, MAP1LC3B2, NDUFB5, DBT, NT5C2, FUNDC1, DDR1, NQO1, OLIG2, NXN, TXN, SPATA18, ADIRF, HK2, VPS35, ALDH1B1, ZBTB20, GUCY2D, UBE2S, KDSR, ACAA2, CBR3, NDUFS2, VDAC3, GATM, MEF2A, MAP3K5, PMAIP1, SNAP23, INHBB, HINT2, ATP5PB, PARP1, MPV17L, CHDH, DAP3, UROS, GPD2, IFI6, CBS, CPT1A, TOMM20L, VCAN, MCUR1, RPS6KA3, COASY, BCL2L11, GLO1, AUH, TMEM109, KGD4, MTX1, HMOX1, NMT1, CAV2, FGFR2, CYB5R3, RPS27A, ATP5MF
Column: 41380_2022_1779_MOESM7_ESM.xlsx-Supp_Table_6-List_of_genes_included_in_Oxidative_stress_pathway
Caption: pathways of interest [12]: (1) glutamate, (2) oxidative stress, (3) interneurons, (4) neuroinflammation and (**5**)  Supplemetary Tables 5-9

Genes (1340): ADAMTS9, C1QA, SPON1, CXCL11, COL1A1, COL24A1, RSPO2, HSPG2, ADCY4, AREG, LGALS9C, ITIH2, PLOD1, CD151, GNAI3, IGFALS, MUC20, CMA1, ADAM17, SERPINA3, SLC6A13, IL1A, EDIL3, IL17F, ITGB3, SERPINE3, PLEC, VEGFC, PPIB, MEGF11, GLRA1, ACTN1, MUCL1, SPOCK2, TPSAB1, CD209, FBLN7, CDH1, C1QL1, CTSK, CXCL6, ITGB7, DHH, WNT7B, GABRB3, COL6A2, CLEC18C, LRFN4, NTN3, NDST1, CLEC2A, FLT3LG, SPARCL1, GABRG3, CAPN8, COL9A1, SLC6A17, S100A10, ITGB1, CCL3, LGALS9B, ITGB2, CCL27, THPO, SERPINA9, IGSF10, PTPRO, CBLN1, SFTPB, NID1, ANXA13, ANXA5, ELSPBP1, CLSTN3, NTNG2, ADAM15, WNT11, INHBA, OXTR, CLEC19A, XYLT1, WNT7A, ANXA4, CEACAM1, FCN3, HHIP, C1QL2, MEGF6, SLIT3, LTBP4, OPRPN, GABRE, MMP2, IL22, KCNJ11, MFAP2, COL19A1, KCNJ2, SH3PXD2A, VIT, CTNNB1, FSTL1, MMP12, DMD, BAIAP3, B3GALT6, PF4, CLEC3A, SMOC1, S100A9, F12, IFNG, ANXA10, FGF10, KCNJ4, TNFAIP6, FURIN, PPBP, WNT3A, SLITRK2, ITGA10, SERPINB10, IFNE, GH2, ANGPTL4, PRSS3, CXCL3, PODNL1, PRG4, PTN, COL4A1, SLIT2, SPARC, CLSTN1, CTNND1, ADORA1, AGT, LGALS3, BMP8A, GDF2, MMP3, BMPER, CXCL9, CRISPLD2, PZP, CASP3, FN1, CXCL8, A2M, S100A14, CAPNS2, CNTNAP4, ANXA3, PLXNC1, MADCAM1, CST2, PLXNB1, SBSPON, WNT10B, HMCN2, MMP21, SLC32A1, GDF1, SERPINB7, ADAM22, BGLAP, COL8A2, TNFSF13, TSPEAR, HPSE, KCND3, WNT9A, IFNA21, MUC5B, NRTN, CNTNAP2, SEMA6D, ADCY2, CRIPTO, FGF18, KDR, BMP2, SLPI, GDF11, PAPLN, CAPN5, LMAN1, CILP2, CLEC3B, ABHD6, F11R, LOXL1, WNT4, NRG2, MEP1B, HTRA1, ADAMTSL4, PSEN1, DAG1, BTC, TGM1, GABRA2, ITGA2, HYAL2, JAM3, COCH, FRAS1, PLG, CPN2, CST7, GABRD, BMP5, C1QTNF7, GNAT3, VWA3A, SFTPC, DCN, BGN, LAMA4, VWF, ANGPTL1, CDH10, CSH1, SERPINB11, C17orf58, SV2A, GLDN, NRG4, ZP4, FGF14, VWA3B, EMILIN2, MFGE8, TGM5, GPC5, SRGN, DRD2, FGF9, CNR2, ITGA6, PDGFD, IL13, OGFOD2, IGFBP7, COL7A1, ITIH6, CLEC11A, P4HTM, IFNK, SEMA4G, CLEC6A, SEMA4C, SFTA2, ITGA9, C1QC, ADAM7, F9, INHBE, GABRG2, SERPINB2, LOXL2, KCNJ16, COL21A1, CSPG5, HPSE2, ANXA1, SDC4, CAPN7, DST, GABARAP, KY, PRG3, ELANE, CDCP2, CLEC18A, ADAM28, LAMB4, ANOS1, SHH, CCN1, ITIH3, MATN3, AMH, CCL2, CCL16, S100A7, TNN, HABP2, CCL18, PXDN, ICAM4, SERPING1, MMRN2, EMCN, TGM6, C1QTNF6, CLEC4D, NLGN3, LGALS8, FGF6, FBN2, DPT, TNFSF18, NPS, AMELX, CLEC14A, SERPINA4, IGF2, HSPA8, TNFSF13B, SDC2, SERPINB1, GRIFIN, KCNC2, C1QTNF5, ANK1, INTS14, CLEC4M, GNB2, PLOD3, MDK, ANXA6, COLGALT1, MASP1, SNAP25, RIMS1, FGF3, CHRD, MEP1A, CTRB2, IL11, IQSEC3, UGDH, CNTN5, MST1, SULF2, BMP4, F2, NCSTN, SERPINA2, GAD2, LAMA3, CLEC2B, POSTN, SEMA3B, COL12A1, COL6A3, CELA2B, LAMC1, COL6A5, CTSO, FNDC8, CTNNA2, GNG5, NDST3, COLQ, SMOC2, TAC1, EXTL3, FGF19, ADAMTSL1, COL18A1, MGP, ELN, IL10, TRAPPC4, PRELP, ADAMTS17, PCSK6, SERPINI1, FGF20, FGF1, HRNR, NRG1, MUC21, SRPX2, EXT1, ANXA8L1, CAPN6, LPA, COL28A1, HAP1, GABRA1, FBLN5, CCN3, GPC6, FGL1, CAPN3, P3H3, GABRR3, MATN1, IFNA7, TNR, P3H2, CCN6, S100A12, IL37, CCL11, PHYKPL, F7, CFC1B, PGF, SERPINB3, ADAMTS19, CBLN2, TNFSF12, CELA3A, FGF13, HCFC1, ADAM32, PDGFC, HGF, COL13A1, CSPG4, S100A1, CCL13, IHH, WFIKKN2, ADAMDEC1, C1QTNF9, TGFB3, AGRN, GLCE, LOXL4, SEMA5A, MMP23B, PDGFA, SCUBE3, SEMA6C, NTNG1, LEFTY2, GDF5, WNT8A, NPY5R, COL11A2, NGF, CXCL13, HMSD, ITLN2, GABBR1, CCL1, RIMS3, IGFBP4, CCL23, IFNA8, CCL7, GDF9, ERBB4, WNT2, CHRDL2, PLOD2, MUC22, PSPN, GDF15, P4HA1, GABRA4, MMP8, NDST4, MMP27, HS3ST5, IL24, PECAM1, NELL2, IFNA5, CCL20, ICAM2, INSL3, VWC2, MFAP4, NPTN, CTRB1, FLG, FGFBP1, NLGN2, FLOT1, ZP3, INS, CSF2, S100A2, CSHL1, USP46, CCL8, CA7, ADAM29, COL6A1, GNG10, GABRA3, NCAM1, SERPINB6, SYN3, AMELY, LGI1, ITGAE, TIMP1, NTF4, IL17C, ARX, CTSV, EGFL6, HYAL1, GAP43, GNB3, UNC13A, HTR1B, ADCY7, SLC6A11, ITGA11, SEMA4B, RIMS4, LRRTM1, LGALS9, EGFL7, KCNJ5, ADAMTSL2, CPAMD8, DDR1, EFEMP1, FREM1, MUC15, ANGPTL5, NELL1, HS6ST3, PXDNL, ITGA3, VEGFB, CCL17, SERPINF2, CELA3B, TNXB, CST3, ALDH5A1, GPC4, LGALS16, ADAMTS8, ANXA8, SPP1, CCL21, AMBN, SVEP1, CRNN, CD44, VTN, WNT3, ADAM20, IL2, LGALS12, DRD3, NLGN4X, ANXA11, CAPN12, RAB3A, FASLG, BDNF, PRSS12, NYX, SFRP1, MAPT, CST9L, OTOL1, LAMB3, CCL4, IL3, LAMA5, PLXND1, CTSH, MFAP1, EXT2, ITGB8, ANGPT2, ADAM33, SFRP4, GLRA2, C1QTNF1, PLXDC1, LTBP1, LAMB1, XYLT2, ANXA9, SERPINA7, EGLN2, MMP28, FGB, S100P, MMP15, ADAM9, MEGF9, LRFN5, FST, PLAU, CTBP2, LTB, GNG12, THBS4, SEMA4F, IMPG2, ADRA1A, GABBR2, BMP1, DNAJC5, CRTAP, GABRG1, C1QTNF4, TINAG, TSKU, BSG, MATN4, COL4A2, CTF1, HAPLN2, ASPN, FREM2, PIK3IP1, IL18, P4HA3, LAMB2, IFNA10, CLEC2D, GNG4, MEGF8, MXRA5, PLXDC2, SLIT1, SEMA7A, SFTPD, MMP7, COL9A3, SERPINA11, GABRP, IL1B, PDGFB, IL16, CAPN11, TLL1, NDNF, BMP8B, MMP24, UNC13B, IGFBP1, LTBP2, LGALS13, GPHN, FGFBP2, LGALS7, FGF4, CTSZ, HS3ST4, LAMA1, CCN4, SNED1, VANGL2, F10, SERPINE2, COL11A1, PCOLCE2, TIMP3, MMRN1, PXYLP1, MMP16, GNAL, ADCY8, PTPRS, EPO, SFTPA1, IL23A, NTN1, ITGB5, CHRDL1, EDA, MUC13, COL25A1, COL5A3, LEFTY1, WNT5A, CSH2, TCF7L2, COL4A5, CEACAM6, IFNB1, SYT1, COLEC10, CRLF1, LMAN1L, ADCY3, NKX2-1, CD109, COL5A1, TGFA, IL25, CILP, CAPN1, IL19, MMP9, TGFB1, NTN4, TECTA, MMP10, SFTPA2, ADAMTS12, LIF, CRIM1, MUC6, POMZP3, CFC1, SERPIND1, FNDC7, IL12A, KCNJ12, MUSK, WNT1, LGALS2, SEMA4D, GNAI2, SEMA4A, GNG7, UBQLN1, VWDE, ADCY5, CSTA, CTSE, HAPLN3, TECTB, GNG3, WFIKKN1, CXCL12, KITLG, CAPN2, LRG1, ADAMTS13, VWA5B1, ITGAD, SERPINB9, F13B, NF1, GNGT1, MUC16, FBN3, P3H1, MEPE, CLEC12A, NGLY1, GABRR1, TNFSF8, SEMA3F, IFNW1, FGFBP3, NRXN1, TINAGL1, AMBP, XCL1, ATP2B3, CAPN9, KCNJ3, KLKB1, MUC7, CXCL14, VWA5B2, NTF3, REG3A, IL20, KLK2, FAM20A, CCL3L3, COL8A1, SLC6A12, LEP, REG1B, GAS6, CAST, GH1, ITGAV, FMOD, SERPINB8, FGF8, S100A16, MATN2, ACAN, CNR1, GABRA6, IGFBPL1, THBS2, CLEC9A, CASK, ITGA7, ADIPOQ, MMP14, PLCB1, GNB1, SGSH, COLEC12, CHADL, ASTL, ELFN2, SEMA3G, OMD, CTSC, INHBC, ISM2, CAPN14, C1QTNF2, ADCY1, WNT16, OSM, SPAM1, CLCF1, PARM1, ADAMTS15, DSPP, BMP15, LRRTM2, VAMP2, SERPINA5, CX3CL1, FEZF2, ADAMTS20, COL9A2, FCN2, COL1A2, CCN5, IFNA1, CPLX1, CA2, PRG2, LGI2, KLK7, COL17A1, LGALSL, LHX6, MFAP3, DRD1, MDGA1, TNFSF11, ADAM21, MASP2, GLRA3, CCL22, CDH13, CCL28, WNT8B, CAPN13, CTSW, IL26, CLEC4E, STX1A, SERPINB5, KIF5B, SFRP2, CLEC4A, IGSF9B, RELN, ITGA2B, THY1, SEMA6A, SLC6A1, TNF, ADAMTS7, GDF10, GDNF, SERPINB12, ISM1, VWA5A, IL12B, SEMA3C, COL5A2, ADAMTS4, LGALS4, COL3A1, GLRB, WIF1, COL14A1, EGFLAM, OVGP1, ANXA2, BMP10, ITGA5, TMPRSS6, S100A11, SERPINI2, CLEC5A, ANGPTL2, GABRB2, ANGPT1, RSPO1, IBSP, COL4A3, COL27A1, ROBO2, GABRR2, F13A1, INS-IGF2, MMP19, SEMA3A, ADAM19, SDC3, CCL25, SFRP5, TMPRSS15, PODN, CLEC4C, NRG3, NSF, PCDH17, PAPPA, SERPINB4, VWA1, FGF7, CXCL5, COL15A1, BMP6, LGI4, S100Z, SERPINA6, GAD1, KERA, ADAMTS10, INSL5, VWA7, GDF6, ITIH4, LOX, ADAMTS2, MUC12, FGL2, P4HA2, CST11, ZPLD1, IGFBP2, MUC2, CRELD2, FGF17, CCL15, NTN5, HS6ST2, HS3ST3B1, RIMS2, CLEC1B, IFNA6, COL23A1, CXCL1, BSPH1, EFEMP2, C1QTNF8, ADAMTS16, HYAL3, PCSK5, ERC2, CSF1, CXCL2, VEGFA, CTSS, TPO, GNAI1, FGG, WNT5B, ADAM12, ECM2, LTBP3, FRZB, CCL5, KCNJ10, MMP25, IL36RN, CBLN3, C1QBP, EYS, SLC1A2, IGFBP5, EPB41L3, IL36A, DMP1, CTSL, IL17D, IL36B, XCL2, BMP3, NLGN1, HAPLN1, ANGPTL6, MMP1, PAMR1, SERPINF1, HRG, KAZALD1, ITGA8, ZP2, MUC5AC, S100A7A, SEMA5B, ELFN1, PCOLCE, PCLO, MUC17, ITGAM, SPOCK1, FAM20C, CCL26, MYO1D, REG3G, CLEC12B, S100A13, LGI3, DSE, IL38, TGFB2, UNC13C, FGF12, GABRB1, TNFSF9, THSD4, ITIH1, ADAM2, RPTN, INHBB, NCAN, COL10A1, MMP17, CLEC7A, B3GAT3, VEGFD, ARHGEF9, MSTN, ATP2B2, PRSS1, CCBE1, ST14, FGF16, LAMC2, ADORA2A, LRP4, IL4, PLAT, COL4A6, ADCY6, HYAL4, NID2, NODAL, A2ML1, FGF5, HAPLN4, GDF7, CST4, IFNA2, VWC2L, PRL, GPC1, PLXNA4, LOXL3, MMP13, ABAT, FLG2, C1QL3, CALB1, S100A6, BCAN, RAC3, LAMA2, ADAM23, CNTF, GNGT2, ADAMTS1, HS2ST1, USH2A, HCFC2, ADAM11, LTA, SEMA3D, ADAMTS5, ECM1, EBI3, FGF11, IGFBP6, S100A4, IFNA13, COL22A1, SEMA3E, IL1RN, PLXNA2, CEACAM8, PRKCA, PLCL2, THBS3, SERPINB13, ADAM10, CCL24, TCHH, CCN2, REG4, BMP7, IFNA4, COLEC11, CLEC1A, TNC, CTSA, INTS6L, LAMC3, SERPINA1, CD47, TNFSF10, C1QB, PTEN, GREM1, CTSG, CST8, EPYC, CRELD1, LUM, HBEGF, IL17A, KCNJ6, BRINP2, BRINP3, ITGA1, EXTL2, HGFAC, IL5, HS6ST1, ASCL1, TNFSF14, ZP1, EGF, C1QTNF3, EFNA5, TGFBI, VWCE, PLXNA3, ITGAL, ITLN1, EMID1, FGF2, ESM1, TNFSF15, RSPO4, NPNT, SCUBE1, PHF24, SERPINE1, LGALS14, S100A5, SYT7, EREG, WNT2B, FBLN2, SLITRK3, CTHRC1, SPON2, COL20A1, ITGB6, IGFBP3, MMP20, HTRA3, FGA, CSF3, ITIH5, NLGN4Y, IL15, PRSS2, STXBP1, OGN, ICAM5, ADAM18, CST9, CLEC2L, WNT6, MBL2, ADCY9, IL36G, P4HB, S100A3, TLL2, CTSD, CCL19, MMP11, MUC19, SDC1, TGM7, RSPO3, SRPX, PLXNA1, ICAM1, OIT3, ITGAX, COL2A1, WNT9B, ANGPT4, NISCH, VCAN, IGF1, SERPINH1, MFAP5, PLXNB3, ADAMTSL3, CSGALNACT1, ABI3BP, S100G, GABRQ, CSTL1, SPOCK3, GNG2, INHA, PF4V1, CELA2A, EMILIN3, ADAMTS3, VCAM1, CTSF, CNTN2, MUC4, PLCL1, IFNA17, CBLN4, WNT10A, LGALS1, TTR, FNDC1, FREM3, ATP2B1, CRLF3, CTBP1, PHB2, DLX1, IMPG1, CHAD, FGF22, SERPINC1, ADAM8, GUCY1A1, TGM2, KCNJ15, MMP26, HTRA4, IL17B, IFNA14, TNFSF4, GPC3, APP, CAPNS1, TGM4, CLEC18B, TGM3, CST1, FBLN1, ANGPTL3, FGF23, S100B, GDF3, ADAM30, COLGALT2, CLEC17A, FAM20B, C1QL4, VWA2, SEMA6B, CTSB, EMILIN1, DLX2, TCHHL1, FGF21, NDST2, MEGF10, ANXA7, CCL14, INSL6, CELA1, MUC1, SERPINA12, SULF1, IL34, ZFP91, KCP, IL9, NPAS4, COL16A1, ITGB4, TIMP4, CST5, PI3, GABRA5, BSN, CLEC10A, GPC2, CRHBP, OTOG, COMP, CXCL10, ANGPTL7, PRKCE, SCUBE2, ADAMTS18, COL26A1, ARTN, CAPN10, ADAMTSL5, THBS1, IL6, COL4A4, SPTBN1, ADAMTS6, JAM2, CLEC4F, COL6A6, ADAMTS14, ITGA4, FCN1, EPGN, KCNC1, PPFIA3, KCNJ9, CST6, S100A8, IL7, EGLN3, EGFL8, PAPPA2, PLXNB2, HPX, SERPINA10, TIMP2, CLEC4G, DDR2, C1QTNF9B, IFNA16, CLC, KRAS, HMCN1, AEBP1, OPTC, OGFOD1, CCL4L2, FBN1, EGLN1, KNG1, CAPN15, CRISPLD1, CSTB, KCND2, DMBT1, SLITRK1, FSTL3, MUC3A, REG1A, ICAM3
Column: 41380_2022_1779_MOESM7_ESM.xlsx-Supp_Table_7-List_of_genes_included_in_Interneurons_pathway
Caption: pathways of interest [12]: (1) glutamate, (2) oxidative stress, (3) interneurons, (4) neuroinflammation and (**5**)  Supplemetary Tables 5-9

Paper: PMC9763118 (part 1 of 2)
